Paper: PMC5844946
Source: Rummagene, which extracts columns of genes from supplementary tables. Genes are given as human symbols even where the study used another organism, and not in the table's order.

Column: 41598_2018_Article_22701.nxml--Gene_name
Caption: strands and its deregulation has been linked to a variety of neurological and neurodegenerative disorders34,3**5**  Recoding sites with significant differential RNA editing levels in LOAD hippocampus. P-value was calculated by T-test and corrected using Benjamini-Hochberg with FDR = 0.1BLCAPCOPAGRIA2GRIA3GRIA4GRIK1GRIK2VN1R1ZNF235ZNF397ZNF582
Genes (11): BLCAP, COPA, GRIA2, GRIA3, GRIA4, GRIK1, GRIK2, VN1R1, ZNF235, ZNF397, ZNF582
